Paper: PMC2711087 (part 1 of 2)
Source: Rummagene, which extracts columns of genes from supplementary tables. Genes are given as human symbols even where the study used another organism, and not in the table's order.

Column: 1471-213X-9-36-S4.xls-C-Additional_file_4C_Genes_that_go_down_in_all_fetal_and_newborn_ovaries_that_lack_Foxl2
Caption: lacking Wnt4 or Kit function but harboring a functional Foxl2 allele (see additional file **4A–B**)  Additional file 4Genes that are consistently down- (C) or up- (D) regulated in all three pathological conditions involving Foxl2 loss that we have tested. A-B. Genes that are down- or up- regulated (A-B, resp.) in double knockout ovaries lacking Foxl2 and either Wnt4 or Kit relative to controls. C-D: genes shared between such two models of double knockout ovaries and the ovaries lacking Foxl2 alone (from additional files 3A–B)  Click here for file
Genes (115): SLC26A7, EHD3, CROT, PDZD8, CACHD1, PHF14, CFH, TNFRSF19, SYCE1, ITPR2, LRRN1, BICD1, R3HDM1, PLXNC1, CLSTN2, UBE2H, ADAMTS16, ETNK1, CLDND1, TIAL1, NF1, EPHX2, EIF4E, SKAP2, FOXL2, TENM4, CHN2, GAS6, ANGPTL6, KCTD3, RGS2, CPA2, DPPA3, COBL, RAB6A, MMP16, MTMR9, TTC12, APOA1, METRNL, CALM1, EDARADD, CHST9, PIK3R3, PCSK6, YBX2, THBS1, NPEPPS, TGFB1I1, BECN1, CPEB1, MEF2A, NUPR1, GMCL1, SOAT1, SUOX, TM9SF2, SULF2, NR5A2, ITGA6, TSC22D1, MYO1B, KCND2, MACO1, SLC12A6, SMAD3, CNTN4, TDRD5, CD44, UBE2A, MDC1, ARAP2, NTN4, SLCO3A1, ABLIM1, IL13RA2, NEK1, KCNJ3, MYO5B, ZC3H11A, SCRT1, AUTS2, ADGRA3, LAMA1, ZSWIM5, ST3GAL6, AMPH, CDC42EP5, COL8A1, CDK6, ANP32A, SLC18A2, RAMP1, ARMCX3, PCP4L1, PLA2G4C, HSP90AA1, BCAT1, ARL8A, BCR, DNMT3A, PRMT2, CREG1, HSPA4, SLC5A2, SLC23A2, ERLIN1, SDCCAG8, LRRC4, TRAPPC4, LAYN, ADCY6, GBF1, FUT8, SGMS2

Column: 1471-213X-9-36-S6.xls-I-Unnamed_1
Caption: reanalyzed the respective datasets compared to their respective controls (see Methods and additional files **6A–J**)  Additional file 6Genes that were differentially expressed in single knockout ovaries lacking genes different from Foxl2. A-B, genes that were down- or up-regulated in Wnt4-null ovaries aged 15.5 dpc relative to controls aged 13.5 dpc through birth. C-J, genes that were down- (C, E, G, I) or up- (D, F, H, J) regulated in Lhx8- (C, D), Nobox- (E, F), Foxo3-null (G, H) newborn ovaries or Emx2-/- (I, J) 10.5 dpc bipotential gonads relative to age-matched controls  Click here for file
Genes (2003): RUFY2, PAG1, EDN1, PLAC9, CPSF3, CENPA, CSPG4, NDUFB2, IDH3A, RREB1, CLPP, UNC13B, SMPX, SNRNP200, CYTH3, RAB38, EPHA2, MGMT, WDR44, STC2, BCKDHA, SORBS2, TNXB, GRHL2, MRPL41, SIX4, DLC1, BCL6, EIF4G1, AKAP13, IRF5, TMEM25, PPIL3, FLNB, CSAD, CYB5A, PFDN4, THYN1, ADSS2, NDN, MDH1, EIF2B4, C2, NPEPPS, CTSH, MAPKAPK2, FAHD2A, SEZ6L2, APOA1, ZFTRAF1, RASA4, TCTA, SAA2, ESRRB, CUL5, UVRAG, COPS5, ESCO2, C1D, STK24, GDF3, FKBP9, GABRA1, PSMB6, DNAJC11, AADAT, GATA3, EDN2, PTOV1, FBXO15, BBS2, LRIG1, FBXO21, CNOT2, ELP1, DKK1, ADIPOR2, DSTN, MRPL12, ADM, METTL27, GRTP1, RPL37, CDC5L, MSI2, OXA1L, UBE2H, ARFGEF1, SENP1, RPS21, AKAP4, AURKA, REST, TAF1C, BRD3, ANKRD6, EXOSC5, AS3MT, CC2D1B, ACTR6, RNASEH2A, SRSF2, SYNJ2, GYG1, RASA3, ENTPD7, ARL6, CNTD1, NRIP2, SLCO2A1, NAA16, RPP25, CRIP3, ACBD3, SMURF2, ABTB2, PSME2, RWDD2A, KLHL14, ZFP42, SERINC3, MAGI3, RPL22L1, RAD51B, ATP5PO, ADAM17, HSD17B10, DLG1, SMC6, PLEKHH3, RAD21, ADARB1, DDX49, SLC7A6, RNF10, FGR, LRRTM1, GFUS, DPP7, NAA15, PLEKHA1, GPX4, RAD1, KLHDC2, BPTF, SEMA3C, CLRN1, GCH1, ILF3, DPPA5, NUCKS1, SGK3, NDUFA6, C1QTNF12, NIPAL3, ZDHHC1, BTN1A1, NUDT13, RFK, ST3GAL6, PTBP2, MAL, AVPI1, FZD5, MYO10, CREBBP, S100A10, HERC4, DNAJC17, EFS, SMARCA1, MRPS18C, DOCK11, TDRD3, FYTTD1, EEF1D, N4BP2, H2AZ2, CAT, MND1, CNTN2, PTRH2, KLHL9, SULF1, NCOR2, IFNGR2, PGM5, GRIN2A, VAMP4, CSNK1D, KPNA4, PRPF3, TSHZ1, CCN1, G0S2, CBX3, AIMP2, EIF2A, MAD2L1, CSTF1, MAP1LC3B, RAC2, AKAP12, POLR3B, PPA1, ATP13A3, CXXC5, RTEL1, WT1, DBP, TJP2, QSOX2, CETN3, NALF2, SLC2A9, MPPED2, COPS7A, BHMT, ASH1L, RNF130, IGFBP2, USP53, ACYP2, TRPC6, AMIGO2, HUNK, RASA1, ADAMTS16, RPL11, MID1IP1, WDSUB1, LRBA, BLNK, LDB3, TIAM2, EPX, TTYH2, ZBTB10, PTH1R, PLEKHA5, TAF6L, PRSS23, ARHGEF19, TNFAIP3, TPI1, WSB2, ACRBP, RPL7L1, ATP5MK, PRKCD, NEDD1, RNF7, PLEKHH1, LRR1, POP1, GNAQ, MSX1, COQ9, NSMF, ARHGAP26, SUGP2, RPS25, CHMP4B, EIF3A, GPC4, VAPB, PTEN, PLCD1, ECM1, KCNA6, PCF11, PAPOLA, MAPRE2, CEP164, VPS11, MYO7A, GNG4, WDR82, UNG, PACS2, ECI2, TIMM22, TNFRSF19, MTR, CDC37, LYSMD1, EVL, CDK5RAP3, ATP6V1A, NR0B1, YBX3, NDUFB5, H4C11, TBXA2R, KIF26A, H1-2, STIP1, CRYL1, CENPK, SDHD, NGLY1, NR0B2, NDRG2, TIMM44, POLR1A, BCAT1, NDUFC1, LBX2, RAB5C, BRWD1, MAP3K1, EIF3B, HACD1, DRG1, MRPL51, SIDT2, ZWINT, EFHC1, PES1, FAM234A, CEBPZ, ATP8B3, CHKB, DDX4, RCOR1, OXCT1, SNRPB, NEK1, SHISA2, TMEM53, ANKRD10, DRP2, SNW1, EFNB2, POT1, COL4A1, HINT2, RNF187, S100PBP, SEMA6D, PAPSS2, RAP1GAP, IRAK1BP1, SLC16A11, AIFM2, ZSCAN10, TMPRSS13, DHCR24, TET1, PRKAR2A, CDC26, TGM2, P2RY6, NME1, SKP2, HTRA4, NHEJ1, ENTPD1, SUMO3, CDH4, SFSWAP, SAA1, IER5, TBC1D14, ATP6V0E2, NTSR1, TOMM40L, RPS27L, SFMBT1, EZH1, PATJ, FCGRT, PINK1, TSEN2, WDR75, SMAD4, NSF, MERTK, PAXIP1, COMTD1, KIF12, EMP1, RPL13A, WNT11, DHX32, REXO4, KIFAP3, PDP1, PLEKHN1, APBB2, PCP4, EFNB1, CLCN2, SMPDL3A, ETFDH, ASNS, TBX3, HOXB4, AKAP8L, LHX1, IFT38, FAR1, CEP170, ZMYND19, CCDC59, TMEM37, GPRC5B, JADE1, BCL7C, RUVBL1, DNAJC2, CAB39, ZBTB5, BUB1B, ITPKA, THAP3, H3-3B, PAFAH2, RHPN2, ABTB3, AGTR1, CAVIN3, PSMB4, PRKD3, KCNN2, HMGN5, DNAJB1, TTF1, FNTB, AP3B1, PKM, TRAF7, ORC5, AGPAT1, TP53, TMEM208, MAP1LC3A, HPGD, RPL39, TBC1D23, IFT88, THOC6, NEK8, IFT81, DEXI, GLRX3, ZNF512B, RBM5, DPPA4, MRPL53, AZIN1, SAFB2, EIF3E, ILF2, ASB6, USF1, UBE2U, KLK9, CELF4, PLSCR3, EIPR1, RAPGEF5, HIGD1A, GAPVD1, NEU2, SLC45A3, ME2, TLE1, RNF144A, GMPR, BBS5, CEMIP2, GADD45B, MRPL49, IGF1, B4GALT2, PSMB1, PPID, PAN3, EIF3M, SRP19, MYO6, SPSB2, RPL22, RSPH1, ATXN10, GABRB3, CELA1, RDH13, SLC15A2, PTDSS2, SLC35G1, SULF2, PHF20, DUSP9, NSD1, EIF3K, SPEF1, GAS2L1, ALX3, PPM1K, GNPNAT1, ACAT2, CUEDC1, MAP4K3, MIB2, HS6ST1, HSPB8, ARHGAP20, PARVA, PSMA6, HSPG2, RFC4, LACTB, DNAJC19, NAP1L1, NSMCE1, PDE8B, VAPA, LIN7B, ADAMTSL4, DMRT3, HERC2, DAG1, MYO5B, CLASP2, ATP6V1H, CHCHD4, HOXC6, MKRN1, NPR1, SMU1, DDX46, METTL4, TRIB2, CPE, DGKD, CLDN11, NIPSNAP1, MGA, SERF1A, PLXNA2, POU6F1, RRM1, TARS2, SYTL2, ZFR, HOXB5, DCLK1, RFWD3, LARS2, SEC23A, ARHGDIG, PANK1, SNX6, OSBPL1A, CEP112, ARVCF, FDX1, ACVR1C, HSPA12A, DDX20, INTS6, PRDX1, ROPN1L, CPB2, NUCLEOLIN, KCNIP1, TUBGCP2, LAMA1, TUBA1C, BRCA1, CD36, MRPL16, TMED5, NEDD8, FAM107A, CYP1B1, HDAC6, INPP5A, SLC38A2, PDCD10, ANKRD26, NAA38, RAD54L, PGM2L1, PSD2, KCNB1, MBTPS2, MICU1, ABCA1, GNGT1, SLC4A11, ALKBH7, IGSF9, KCNMA1, HTRA2, TOR1B, C3, RXFP2, GREB1, CTNNA1, AK5, ARID4B, YWHAQ, DCLRE1C, EPS8, ZBTB11, COG7, RPL7, CDC42EP4, RTN4, CACNB4, CDS2, PSMA1, TAOK1, SESN1, LHX9, RFC3, SBK1, ESRP1, KDM3A, RSPO1, CDH1, RPL27A, ADRA2C, FOXJ3, TST, RASGEF1A, FANCM, PDLIM3, DSPP, GLRX, SNX5, PLD1, CIAO3, NLK, LSM1, COMMD3, MED31, DPP10, EXOSC2, UHMK1, SYDE2, RPS24, RNGTT, MAGOH, BPHL, HINT1, MYH9, RNF128, HOXC9, CRTAC1, RLF, RAP1GAP2, MTOR, EIF5B, PTTG1, ALAS1, INTS3, RPGR, MCCC1, RPS3, ITPR1, MYO1A, VAT1, SOCS2, TNFSF11, GOLT1B, MRPL33, CAMTA1, NXN, LPL, RHEBL1, RPS15A, IRF8, CDCA7L, POC1B, KNG1, FYN, TCEA1, LPCAT2, BIRC2, CUL2, PITPNB, NUP35, RANBP2, ZFAND5, PRKCA, PALMD, CALU, CBX1, COLEC10, GTF2H4, METTL5, PPIG, TNS3, UROD, RALGAPA1, SETX, DDX1, PKP2, FRG1, TOP2B, GSTM3, NCOA3, LDHB, CYP4B1, TMEM74, POU5F1, ERN1, SRP14, TYRO3, CAPN7, DLD, MEA1, IFT56, TSC22D4, ZKSCAN1, EMX2, ITGA10, GUF1, TAC1, ITSN2, SMC5, OSBPL11, ACAD9, CCDC28A, SPEG, PARP16, AARS1, EPHB2, PNLIP, PRPF40B, SLC41A1, MRO, NSD2, TRMU, ITPA, RSL1D1, TPH1, TRAPPC6A, JTB, PGBD5, CFL2, STAU2, MMAA, PTGES2, BLMH, TBC1D1, BAG4, MSH3, JMY, USP7, RSPH3, EHD1, RHBDL3, PHB1, RAB10, TMED6, FHOD3, RAB3IP, STRBP, LPIN2, DACH1, SMARCA5, SLIT2, LHFPL6, GLO1, HSDL1, RNF19B, COMMD1, POLG2, PHF7, ABCB6, KLF9, CUL4A, GLIS2, PURG, CRBN, UBL3, HAS2, TRIM24, TXNRD2, MIPEP, CASP6, POLB, OTUD4, BMPR1B, PBX1, LAMA5, EEF1B2, PTER, KALRN, TUFT1, TENM4, PSMC3, POLDIP2, FUBP1, KIF13B, PKHD1, IFT140, TLN2, TSPAN12, KYAT3, SOD1, CLDN8, MECOM, NPR3, TLE5, IFT122, NT5C3B, NDUFA5, RNF5, MCRS1, ATP5F1B, CGRRF1, PTCH1, UBE2T, RETN, CHRNA7, DTWD2, ADAMTS18, LY6E, PTPN12, SNRPN, SORL1, DPP4, ACTB, RHOT1, ZNF235, TRIM62, THAP4, SGSM2, RAD54L2, TBCEL, MAGI1, STMN1, PLG, PGPEP1, SPAG5, BSPRY, PLXDC1, TPD52L2, SSBP2, PSMC3IP, NINJ1, TBC1D31, VRK3, ORC1, LOXL1, KCTD14, ZC3H11A, UBA6, BLOC1S1, SH2D4A, PLCB3, MTM1, LONP1, FBXO28, STAG3, MRPS27, RHOBTB3, ABCD2, VNN1, RNF166, HNF4A, SLC30A2, NR5A1, MRPL19, PI4K2A, MKS1, SLK, PIK3R1, UQCRC1, ETFA, KLHL13, ANGPT2, FBXL15, NUP43, SLF1, PPP1R13L, ZNF568, FBXO9, INTS10, GRHPR, PTPMT1, SPATA7, TARBP2, MSX2, UBE3A, OMP, MYCBP, SCUBE1, HINT3, TONSL, PRDX2, CDHR1, PTGR1, SET, ARX, MATR3, STT3B, SAMD9L, UQCRQ, H4C6, ACTN2, HADHB, MCM3AP, AURKC, CCDC91, CRY1, UNC5A, CCPG1, BIRC6, TLE4, CDC42EP3, ATAD3A, CHCHD1, RAPGEF6, MRPL48, DCST1, MCM7, DYRK3, DLK1, TNNI3, TTC4, BBS1, RAD51AP1, HOXC5, VEGFA, HES1, FABP3, TOMM20, MAX, PTPN11, ZKSCAN3, AKT1S1, SESN3, MRPL36, GOLM2, TCF4, COASY, PTPN21, CTIF, SKP1, RAD52, PNPT1, DYNC2I2, PLEKHG6, BAZ1B, FKBP5, MYL6, EMC6, WDR74, S100A14, CDH10, MRPL40, SGF29, DLAT, NARF, INTS11, PBX3, KLHL24, DOCK4, RXRB, TFRC, PSIP1, ERGIC2, KCNMB4, NDUFS4, CAPN10, CDADC1, RIPK1, ACAT1, WNT6, RPRM, RPS27A, EXO1, CYFIP2, RALB, WNT4, USP24, PTGES3, PHIP, MAP2K7, NR4A1, CNOT6, MBD1, MRPL39, NANOG, AMPD2, UBXN4, ACOT11, BCL11A, GRIK4, PDGFRA, SSB, WASHC3, MGAT5, RGS11, IDH1, USP19, FBXO7, NAA35, MED19, UTP18, CPT1A, EP400, EIF3I, AP1G2, BANP, PAK1IP1, METTL16, MTRR, SFXN4, AHCTF1, PLAGL1, FAAH, IMPDH2, BAIAP3, TMEM17, LSM14A, ARHGAP17, EVPL, AIFM1, AIMP1, CHKA, KDELR3, UBQLN2, CLDN4, SMARCC1, NCEH1, PMS2, SLC12A2, KIF5B, PLAA, SARAF, ZCRB1, SERPINB7, DUS3L, MRPL45, ACLY, CMTM8, BET1L, KBTBD8, PPARGC1A, FZD3, TRAPPC4, ATP5MG, HAGHL, RAP2B, IGFBP3, TMEM100, NUMB, PA2G4, ARIH1, CASKIN1, NEK2, YLPM1, APEH, BMP7, NEMF, GDF15, BSDC1, KCNH1, ZCCHC18, XPO5, HIF1AN, ABCC1, CUEDC2, UBA5, TANC1, H2AZ1, SENP2, PTPRR, SOX7, MIA3, TMTC4, TXNL1, SPATA21, UQCRH, HIBCH, ZNHIT3, ADCYAP1R1, UNC13D, SENP7, DTX2, GRPEL1, MORC3, CEP135, MLLT3, KRAS, NOL9, SMYD5, PLAC8, OSBPL9, TESK2, TPM1, COMMD9, TPRKB, E2F6, UCHL3, MYH6, AP3M1, PIK3CB, GREM2, SRSF3, LRRC8D, CTSA, SPICE1, SAMM50, ITGB5, COX6C, RARRES2, HK1, HEATR1, GSTA3, PFDN1, IK, CARD10, HARS2, DHFR, EREG, CRADD, GNB1L, PSMC5, PRPF39, CCDC22, PAFAH1B3, DND1, FLYWCH1, UBE2G2, RPS27, CRIPTO, IRGM, ART3, SUPT5H, RELA, GADD45G, SEC14L1, ZNF260, DPF3, NR6A1, AOX1, NECTIN2, CBR3, NDUFB4, POLD3, TXNRD1, ATP5IF1, SP6, CST8, PSMD5, IPO8, ANAPC5, BRPF1, CBX5, DOC2B, DUSP16, PACRG, NOL7, SMYD1, STAG1, SPP1, ELF3, ACAD11, CETN2, OCLN, SNX19, AASDHPPT, DCTN2, CGGBP1, ZBTB17, GSS, SMC1A, ZBTB46, GSTO1, PPFIA1, IFT20, HOXB9, UQCRC2, WNT5A, FABP4, NDRG3, ENO3, SRSF10, PHF3, GINS4, VPS29, DIXDC1, LARP1, FBXO25, NDUFB6, HSPA4, STX1A, RACK1, RPS6KA5, CPEB3, PLA2G4B, PITPNC1, SYK, HCN2, DENND2B, SOS1, YARS2, SUN2, BCL2, SDHA, CREBL2, XRN2, CPNE8, TOX, PPARGC1B, ENPEP, DCAF12, PRRG2, MRPS9, SLC24A3, MDK, YWHAZ, WHR1, CDV3, FBXW9, ATXN2, GOT1, KMT2C, DHX58, OSTF1, XRCC6, PARN, SEMA7A, USP10, ATP5F1A, ING1, OSBPL3, SDC2, DHRS3, STOM, TRIM37, TULP4, PYCARD, CDKN1A, FBXO33, MDH2, NNT, NUDT6, NR2C2, PIP5K1A, QKI, AGPAT5, BLOC1S4, MRPL3, SEC23IP, BOLA2, NHERF2, AP1S2, GRK4, RFC2, ATIC, UTY, WFDC2, SCEL, GNG11, UBE2S, POLR2K, DNA2, CEBPB, CBX7, IGBP1, ST3GAL1, PPP2R2B, TMSB10, SH3BP5L, AP4B1, UBAP2L, PRKRIP1, CSDE1, USP54, IRAK2, RMND5B, CEP43, COQ2, CENATAC, RDH10, NT5DC3, MMP11, CUX2, PIGQ, MRPL13, PRKD1, RYBP, ADCK5, FUT8, ALDH1A1, SLC7A2, SCNN1A, AP2A2, CREB3L2, SIRT3, CRP, CHCHD2, CENPE, PSMD11, TGM6, SLC25A36, ATP6V0B, LIMA1, ALKBH2, MORN1, HNRNPK, PRP4K, ARL6IP1, SHMT1, BAG1, JUN, HTRA1, ARF6, PEPD, NDUFC2, SMAP1, RAB11FIP5, NICN1, EXT1, VSIG1, TPH2, KLHL28, FDXR, ENY2, HDHD3, PHYH, SPTLC1, GAMT, FANCD2, NUP133, DHX15, ARFGAP2, DDX10, HNF1B, PKD2L2, PDCD4, NUDCD2, PKNOX2, ENAH, PKP4, ADGRG1, SPSB4, NDUFV1, LSM5, TRAK1, RNF11, SPARCL1, IFNAR1, SNIP1, CHCHD5, SELENBP1, BLOC1S5, GPR88, TRNT1, KCNH3, KIF3A, KIF23, HIVEP1, SPRR2D, ARHGAP5, DEPTOR, DLG5, MTMR4, SEMA4A, CYC1, FAT4, CDC42, CCK, IQGAP1, NOP53, ACBD5, THRAP3, COQ4, TRNAU1AP, TRUB2, KIF1B, TAF11, DNAJC15, GALT, BTBD3, JSRP1, TSC22D1, PRKAR2B, BMPR2, CEBPG, OLFM1, FBXO42, MYO9A, SCOC, TKT, DOCK8, TBCA, SRSF7, POLRMT, MPC1, PRX, PRDX6, CHRAC1, RBM15, FOXO3, CDH16, PAX8, ANKRD13C, PDZD11, CEP70, GCA, PRSS3, RPL41, NPEPL1, RASGEF1B, RYR1, TBC1D15, MYOC, VPS26A, PBK, SYCE2, EIF4A1, ARHGEF18, VDAC3, TRIO, ACTR8, RNF144B, CENPF, H2AC25, C1QTNF4, AUH, PQBP1, CHST11, USP28, LSP1, PCMTD1, PHOSPHO2, POFUT1, CDK4, NIP7, TBC1D4, ASL, ATL2, SCAP, RIT2, MAF, COXFA4, NUDT11, PFKL, LAMC1, SOX3, FGF13, WASF1, ETNK2, TBC1D7, HNRNPA3, ST6GAL1, SUB1, PFKFB4, TBC1D8, APLP2, RPL17, LRRFIP1, HMGCL, KDM5D, RCAN2, PCOLCE, ATP1A1, NOL11, TAF9, GABPB2, MAPK13, ADH1A, ANKHD1, TOMM7, SCYL2, TMEM42, SGPP2, CYGB, SMARCD2, NAPB, TPP2, EPHB1, BCAS2, TRIM45, STARD9, HOXB2, PNLIPRP2, DVL1, DDX55, LRRC4, SOAT1, ADH5, CRISPLD2, SLC7A8, ADGRA3, PPCDC, SPCS2, TRUB1, AMHR2, TPD52, UQCRB, LMNA, CDC20, GAB2, RBP1, TLE6, ERO1B, GRB14, RBMY1A1, POLA2, RGS3, INHA, HARS1, MNAT1, COIL, LAS1L, PLS3, CRTC3, DNAJC12, TEX14, MAP3K3, MPZL1, MOB4, ABCB9, RBPMS, PLCE1, CARHSP1, NHP2, GNL2, CSPP1, PHB2, PKIG, IMMP1L, BAALC, EXOC3, FBH1, SH3BGRL, MED30, TUSC2, MRPS5, SLC19A2, TSHZ2, ASPM, ZNF76, SLC25A5, BRSK2, SLC25A19, GTPBP6, SH3BP4, HAX1, ARFIP2, EIF3L, RPA3, BZW2, PSME1, CYP11A1, RNF2, DNAJC6, VDAC1, MTHFD2, GTPBP3, WNT9B, LGR4, TIMP3, BMPR1A, DACT2, DPF1, RNF32, THTPA, IFT27, KCNJ10, GUCA1B, KANK3, GSTK1, NAP1L3, GAREM1, CPT2, SUCLG1, ECT2, XPOT, COG2, ZNF23, AKT2, ZNF692, SMC4, GNAS, ARMC9, RNH1, LAMC2, PCGF5, PRPS2, ATP6V1G1, ITPK1, SLC25A26, TFF2, PDZD8, CCT4, COX7A2, TTR, NACA, MYCN, MKRN2, PCGF6, ZSWIM2, ALCAM, HOXB3, CLCN6, HMMR, MAP3K12, PLCD3, MRAS, SRP9, CNOT8, UBC, PAQR9, ZNF148, CLCN5, SLC25A10, TPR, HNRNPU, AFG3L2, NEDD9, CCNI, IDE, DCLRE1A, RSPO2, CACYBP, GGA2, MATK, CFI, NEBL, HDHD2, PSMB3, SPINT2, PPP1R10, NEDD4, GNA11, ITGA8, SWAP70, HMGA2, SDHB, CDK5RAP2, CBX8, C1QTNF7, MYCL, PJA1, STX18, MPP7, TRIP12, HEY1, KNL1, KIF2C, EIF1, RAI2, UBXN6, COLGALT1, DNMBP, TNNT1, SBDS, PLA2G4A, MRPS31, TCERG1L, AKAP9, SCPEP1, ACADM, OTUD1, IL10RB, SMARCAL1, GNG2, GJA3, MICU2, HK2, TCEA3, PLEKHB1, FBXL5, PABPC4, KLF3, ELF4, SUGT1, BBS4, HOOK1, GATA2, CAMK2N1, PTPN22, MFAP3L, HEXB, ZMYND12, RNASET2, RERG, POLR3K, EIF3C, AK7, MRPS24, WDR45, PSMA7, TUBB2B, GATAD2B, GDPD1, NDFIP1, CD274, CD8B, SOX15, COL18A1, SESN2, DGKZ, CNKSR3, TM2D2, STAR, KLHL23, NDUFV2, ING4, STUB1, NCALD, NRDC, GTPBP4, BTBD9, HIF1A, CLIP1, SHROOM3, FBXO3, PRKG2, MPPE1, INPP5F, H4C9, MRPL22, ARL6IP4, HDC, EEA1, IFI27, NMD3, PTX3, NHLRC2, ATP1B1, UCK1, NOL8, KAT2A, HNRNPR, PABPN1, NECAB2, MASTL, NFATC3, NUDT19, SNAPIN, NUP85, RGS2, BZW1, PEBP1, CLIP4, ATP5MF, PPP2R5E, QPRT, ABR, HOXB8, CD83, SYT7, DPPA2, KLC4, PPP1CA, STEAP3, TAMALIN, EFTUD2, GKAP1, CTR9, UBTF, CBLN1, NDUFB9, PMPCA, INPP4A, QTRT1, PTPN18, P2RY4, EIF5A, DNMT3A, PARG, NQO2, CYCS, XPR1, ANKRD28, ALDOA, LATS2, IRF2BP2, SPIB, ABAT, RNF34, ERBIN, GSN, PMPCB, EIF4B, BMP2, DDX41, CPEB2, PGAM1, TIMM8B, AK2, ARFIP1, TOB1, ANKRD22, TAF1D, TAF5, SIN3A, FCSK, HAUS1, CCNJL, SNUPN, PLCB4, RUFY1, METTL15, RPL5, ABI3BP, MPC2, FNDC4, PRPF40A, CALM3, SAC3D1, NENF, UBAC1, TNS1, TMEM143, RNF20, BTAF1, CBY1, SF3B1, CTU1, CCT3, ZNF830, PRMT7, PHLDA1, REPIN1, ENSA, PSKH1, CREG1, GPN3, TTLL11, NECTIN1, NME7, HIVEP3, DGKK, IGFBP1, SLC22A17, ZFP1, EXPH5, FBXW7, WNK4, POLR2G, PTPRG, UBE2E1, BCLAF1, EEF2K, CD5L, MMP15, GLUD1, UBE3C, DDT, MGAM, CAMKK2, B4GALT5, ITGA3, COX7A2L, RUSC2, ARMC6, DCT, PLEKHA3, XIAP, BCAM, XPC, CDC42EP5, WNT7B, ANKIB1, SEMA3A, DMRT1, SORCS1, FGL2, RIOK2, CAMK1, PDHB, CHRNG, CHCHD6, HAGH, TXNL4A, SEMA3E, DOCK9, FARS2, EPN2, NAAA, PHACTR2, STARD5, DMD, PTPRB, GM2A, SMPDL3B, RSAD1, HRK, MT3, KITLG, UNC5CL, CCM2, INHBB, KCND2, SIVA1, THOC2, HEXD, SIM1, PTP4A2, SLC11A2, ATP5F1E, RNF182, HNRNPA1, NDUFS6, P3H2, RB1CC1, CEP95, PLRG1, IDH2, SMAD7, ATP8A2, DNAJA1, FKBP3, CCDC18, DDX3Y, INO80, TAGAP, PSRC1, SHPRH, PRDM10, PRPF38B, BECN1, LRP2, ARHGAP28, GRHL3, ALDH1B1, GART, PIK3C3, GALNT13, MEX3C, CEBPD, MRPL38, NUP54, PPP1R14B, DUSP3, GSTM1, MRPS22, UBXN10, VPS45, USP34, NRBP1, CENPV, PRSS36, HSD17B4, TALDO1, DPPA3, CTPS2, SMAD5, RGS7, NFKBIL1, NT5C3A, RAPH1, GBP1, GCSH, B3GNT2, MRPS33, RCSD1, RPS14, ODC1, ATG4B, PSMD6, MFGE8, LTBP1, SP5, PARK7, ROR2, LZTFL1, SLPI, TOMM70, ATP5PB, LRRN1, RAB12, UBE2B, NAB2, SNTB2, RCAN1, CUTC, ODF2L, PLA2G12B, MED17, RIF1, MRPL20, CHIC2, RASSF9, PTGFR, TULP3, GLRA1, CCDC73, UBN1, LSAMP, ACOT13, DAAM2, ATG16L1, COX5A, ACAD8, BTG1, PRSS35, SPSB1
